Paper: PMC4763071 (part 2 of 2)
Source: Rummagene, which extracts columns of genes from supplementary tables. Genes are given as human symbols even where the study used another organism, and not in the table's order.

Column: pone.0149702.s003.xlsx-FBS-8d_Vs_DMSO-8d-Sheet_S2_Differnetially_expressed_genes_in_comparison_of_FBS-8d_vs_Con
Genes (2136): A1CF, A2M, A2ML1, AACS, AADAC, AASS, ABAT, ABCA5, ABCB1, ABCB4, ABCC1, ABCC10, ABCC2, ABCC3, ABCC4, ABCC6, ABCC9, ABCD2, ABCD3, ABCD4, ABHD10, ABHD2, ABI1, ABL1, ABL2, ABLIM1, ABLIM2, ABR, ABTB1, ABTB2, ACAD10, ACAD11, ACAD8, ACAD9, ACADS, ACAP3, ACAT2, ACBD5, ACCS, ACE, ACER2, ACMSD, ACO1, ACOT13, ACOT9, ACOX2, ACOX3, ACSBG2, ACSF2, ACSL1, ACSL3, ACSL4, ACSL5, ACSL6, ACSM3, ACSM4, ACSS2, ACTA2, ACTC1, ACTG2, ACTN1, ACTR2, ACTR3, ACVR2B, ADA, ADAM17, ADAM22, ADAM23, ADAM28, ADAM8, ADAMTS3, ADAMTS5, ADAMTS6, ADAMTSL2, ADCY7, ADCY9, ADCYAP1R1, ADGRF4, ADGRG1, ADGRG4, ADGRG6, ADH5, ADI1, ADK, ADM, ADPRM, ADRA1B, ADSL, AFAP1, AFAP1L2, AFF1, AFF2, AGMAT, AGMO, AGPAT2, AGPAT3, AGR2, AGT, AGXT, AGXT2, AHNAK, AHSG, AIF1L, AK5, AKAP12, AKR1D1, ALAD, ALB, ALCAM, ALDH18A1, ALDH1A2, ALDH1A3, ALDH2, ALDH4A1, ALDH6A1, ALDH7A1, ALKAL2, ALPK2, AMDHD1, AMN, AMOTL1, AMY2A, ANGPTL3, ANGPTL4, ANKDD1B, ANKH, ANKRD12, ANKRD29, ANKRD6, ANKS4B, ANLN, ANTKMT, ANXA10, ANXA13, AOAH, AOX1, AP1AR, AP1S3, AP3B2, APBA2, APBB2, APOA4, APOB, APOD, APOH, APRT, AQP9, ARAP2, ARAP3, ARFGEF3, ARHGAP10, ARHGAP18, ARHGAP20, ARHGAP31, ARHGAP45, ARHGAP8, ARHGDIB, ARHGEF10, ARHGEF26, ARID5B, ARL4C, ARMC10, ARMC7, ARMC9, ARPC1B, ARPP21, ARRDC1, ARRDC4, ASAP1, ASAP2, ASB2, ASPHD2, ASXL2, ASXL3, ATF3, ATF6, ATIC, ATL1, ATP10A, ATP10B, ATP11B, ATP11C, ATP1B3, ATP2A3, ATP2B2, ATP8A1, ATP8B3, ATR, AUH, AXIN2, B3GALT2, B3GNT2, B3GNT5, B3GNT7, B4GALNT3, B4GALT6, B9D1, BACE2, BAG2, BAG3, BAK1, BASP1, BATF3, BBOF1, BBOX1, BBS2, BCAS1, BCKDHB, BCL2L14, BCL6, BCO2, BDH2, BDNF, BEAN1, BEND4, BEND6, BEST1, BHLHE40, BHMT, BICC1, BICD2, BIN1, BLTP3B, BMAL2, BMP2, BMP2K, BMP3, BMP6, BMPER, BOK, BPHL, BRCA2, BTG1, BTG2, C1GALT1, C2CD2, C6, C8A, C8B, C9, CA2, CABLES2, CACNA1C, CACNA1H, CADM2, CADPS2, CAMK1D, CAMK1G, CAMKK1, CAMKK2, CANT1, CAP1, CAPN5, CAPZB, CARD10, CARF, CAT, CAV1, CAV2, CAV3, CAVIN2, CBFA2T2, CBFB, CBR1, CBR4, CBS, CBX2, CCBE1, CCDC125, CCDC148, CCDC149, CCDC169, CCDC171, CCDC18, CCDC62, CCDC68, CCDC80, CCDC85C, CCDC89, CCL20, CCN5, CCNG1, CCT8, CD109, CD14, CD164, CD28, CD38, CD44, CD55, CD58, CD81, CD82, CD9, CD99, CDA, CDCA2, CDCP1, CDH17, CDH6, CDHR2, CDIP1, CDK14, CDK17, CDK19, CDK2AP1, CDK5RAP2, CDK6, CDO1, CDON, CDR2, CEMIP, CEMIP2, CEND1, CENPM, CEP170B, CERCAM, CFAP44, CFAP53, CFI, CHAC1, CHCHD7, CHEK2, CHGA, CHID1, CHL1, CHMP4C, CHN2, CHP1, CHPT1, CHRD, CHRDL1, CHRM2, CHRM3, CHST11, CHST14, CHSY1, CIB1, CIB3, CIBAR1, CISH, CITED2, CKAP2L, CKAP4, CKB, CLCN2, CLCNKB, CLDN1, CLDN18, CLDN2, CLGN, CLIC3, CLIC4, CLIP2, CLN8, CLSTN2, CLTB, CMBL, CMC2, CMIP, CMKLR2, CMPK2, CNDP2, CNKSR3, CNOT12, CNTN4, CNTNAP5, COG6, COL11A1, COL12A1, COL17A1, COL18A1, COL19A1, COL1A1, COL20A1, COL4A1, COL4A2, COL4A5, COL5A1, COL5A2, COL6A1, COL8A2, COL9A2, COLGALT2, COMMD7, COMT, COMTD1, COQ10B, COQ7, COQ8A, CORO1C, CORO2A, COTL1, CPA1, CPAMD8, CPB2, CPE, CPN1, CPNE8, CRACD, CRB2, CREB3L1, CREB5, CRIP1, CRLF1, CRLS1, CRMP1, CRYL1, CRYM, CSRP1, CSRP2, CTDSPL, CTHRC1, CTNNA1, CTNNA3, CTNND2, CTSE, CTSO, CTTNBP2NL, CUBN, CUL4A, CUX1, CWH43, CXADR, CXCL12, CXXC5, CYFIP1, CYRIA, CYSTM1, CYYR1, DAAM1, DAAM2, DAB1, DACT1, DACT2, DAPK2, DBT, DCAF13, DCAF5, DCAF6, DCAF7, DCBLD1, DCBLD2, DCDC2, DCHS1, DCLK1, DCLRE1A, DDIT4, DDX60, DECR2, DENND2B, DENND5B, DEPDC7, DEPTOR, DGAT2, DHRS9, DHTKD1, DHX37, DHX58, DHX8, DIO2, DIO3, DIP2B, DLAT, DLC1, DLD, DLEC1, DLGAP1, DLGAP5, DMAC2L, DMGDH, DNAAF2, DNAAF5, DNAH8, DNAJA3, DNAJC12, DNAJC19, DNAJC5, DNAJC6, DNM1, DNMT1, DNMT3B, DOCK10, DOCK8, DOK4, DOK7, DOP1B, DPCD, DPEP1, DPH5, DPY19L4, DPYS, DPYSL2, DPYSL3, DRAM2, DRC3, DRC9, DSC2, DSCAM, DSP, DST, DSTN, DTX4, DUSP1, DUSP5, DUSP6, DUSP7, DYDC1, DYNC1I1, DYNLT1, DZIP1, EAPP, EBF2, ECE1, EDARADD, EDN1, EED, EEF1B2, EEF2K, EEFSEC, EEPD1, EFCAB5, EFCC1, EFEMP1, EFHC1, EFHD1, EFNA3, EFNB2, EFR3B, EGFR, EGLN3, EHBP1, EHD3, EHHADH, EIF2AK3, EIF4E3, EIF5, ELF1, ELFN1, ELK3, ELMO1, ELMO3, ELOVL2, ELOVL5, ELOVL6, ELP2, ELP6, EMILIN2, ENC1, ENDOD1, ENKUR, ENO1, ENO2, ENOPH1, ENOX1, ENPEP, ENPP4, ENPP6, ENTPD1, ENTPD2, ENTPD4, ENTREP1, ENTREP3, EOGT, EPB41L2, EPB41L5, EPCAM, EPDR1, EPHA2, EPHA3, EPHB2, EPHX1, EPN3, EPPK1, EPS15, EPS8, EPSTI1, ERC1, EREG, ERG, ERO1B, ESD, ESR1, ESR2, ESRRB, ESRRG, ETFA, ETFRF1, ETNK2, ETV1, ETV4, EVA1C, EVL, EXOC1, EXOC3L4, EXPH5, EYA4, EZR, F13A1, F2, F2RL1, F3, F5, F7, F8, FABP3, FABP7, FADS1, FADS2, FADS6, FAH, FAM107A, FAM107B, FAM110B, FAM114A1, FAM117B, FAM135A, FAM180A, FAM217B, FAM234B, FAM3C, FAM89A, FAM8A1, FAM91A1, FANCA, FANCF, FANCI, FAP, FARS2, FASN, FAT2, FAXC, FBLN1, FBLN2, FBN1, FBP1, FBXL18, FBXL5, FBXO25, FBXO32, FBXO45, FCSK, FDFT1, FDPS, FDX1, FDXR, FECH, FEM1C, FER, FERMT1, FERMT2, FETUB, FFAR4, FGA, FGB, FGD5, FGD6, FGF13, FGF19, FGF2, FGFBP1, FGFR3, FGFR4, FGFRL1, FGG, FGGY, FGL1, FGL2, FHIP1A, FHL2, FHOD3, FIBCD1, FIBIN, FILIP1, FILIP1L, FKBP10, FKBP14, FKBP1B, FKBP7, FKBP9, FLRT2, FLRT3, FLT1, FMNL2, FMO3, FMO4, FN1, FN3K, FNDC1, FNDC3B, FNIP2, FOSL2, FOXN3, FOXO1, FOXP2, FOXP4, FRK, FRMD3, FRMD4A, FRMD5, FRMD6, FRMPD4, FRY, FRZB, FSCN1, FSD1L, FTH1, FZD5, FZD6, G0S2, G6PC1, GAB2, GABRA1, GABRA4, GABRB2, GALC, GALE, GALK1, GALNS, GALNT1, GALNT3, GALNT7, GALNT9, GAMT, GANC, GART, GAS2L3, GAS7, GASK1B, GATA5, GATA6, GATC, GC, GCAT, GCGR, GCH1, GCHFR, GCNT7, GCSH, GDF10, GDNF, GFER, GGACT, GGPS1, GGT1, GGT7, GHR, GJB1, GJB7, GK, GLCCI1, GLDC, GLG1, GLI2, GLIS3, GLOD4, GLRB, GLS, GM2A, GMIP, GMNN, GNB5, GNG2, GNPAT, GOLIM4, GORASP1, GOT1, GPA33, GPAM, GPATCH3, GPC3, GPD1, GPHN, GPR137B, GPR143, GPR146, GPR155, GPR158, GPR161, GPR171, GPR180, GPR21, GPR63, GPR68, GPSM1, GPT2, GPX3, GPX7, GRAMD1C, GREB1, GRIK2, GRIK4, GRIN3B, GRIP1, GRIP2, GRK3, GRK5, GRM4, GRTP1, GSDMA, GSDME, GSTK1, GSTZ1, GUCY1A1, GXYLT2, GYG2, GYS2, H6PD, HAAO, HABP2, HACL1, HAL, HAO2, HAPLN1, HAS2, HAUS6, HBEGF, HCLS1, HDAC4, HDAC7, HDHD5, HEBP1, HECTD2, HECW1, HECW2, HEG1, HELB, HEYL, HGD, HGFAC, HHIP, HHIPL1, HIBADH, HIC1, HID1, HIPK3, HIVEP3, HJV, HKDC1, HLCS, HMCN1, HMGA2, HMGCL, HMGCS1, HMGCS2, HMGN3, HMOX1, HNF4A, HNRNPLL, HOMER1, HOOK1, HOOK3, HORMAD2, HPD, HPGD, HPRT1, HRG, HS2ST1, HSD11B2, HSD17B6, HSF2BP, HSPA12A, HSPD1, HTR2A, HUNK, HYCC1, HYKK, IAH1, IBA57, ID2, IDH1, IDI1, IDNK, IFFO1, IFT172, IFT22, IFT25, IFT27, IFT38, IFT43, IFT46, IFT54, IGDCC3, IGDCC4, IGF1R, IGF2, IGF2BP1, IGFALS, IGFBP2, IGFBP3, IGFBP4, IGSF3, IL13RA2, IL16, IL17RA, IL17REL, IL21R, IL22RA1, IL2RG, IMPA2, ING3, INHBA, INHBB, INPP5B, INPP5K, INSIG1, INTS6, IPO5, IQGAP1, IQSEC1, IQSEC3, IRAG1, IRF2, IRF6, IRF8, IRS1, IRS2, ISLR, ISM1, ISOC1, ITFG1, ITGA11, ITGA2, ITGA6, ITGA8, ITGAV, ITGB4, ITGB6, ITIH2, ITM2C, ITPK1, ITPKA, ITPKB, ITPR3, ITPRIP, ITSN2, IVD, IVNS1ABP, JADE1, JAG2, JAKMIP2, JAKMIP3, JAM3, JAML, JCAD, JDP2, JMJD7, KANK4, KAT6B, KATNA1, KATNAL1, KAZN, KBTBD11, KBTBD12, KCNAB1, KCNH1, KCNIP2, KCNJ16, KCNK16, KCNMB2, KCNQ1, KCNT2, KCTD10, KCTD6, KDM1B, KIAA0753, KIAA1328, KIF17, KIF21B, KIF5C, KIFAP3, KLB, KLF11, KLF12, KLF13, KLF15, KLF3, KLF5, KLF7, KLHDC1, KLHL14, KLHL15, KLHL22, KLHL26, KLHL29, KLHL3, KLHL36, KLHL41, KLHL42, KLHL5, KLHL8, KLKB1, KMO, KNG1, KRAS, KREMEN1, KRR1, KRT5, KYAT3, KYNU, L2HGDH, L3HYPDH, L3MBTL3, LACTB2, LAD1, LAMA2, LAMA3, LAMA5, LAMB2, LAMB3, LAMC2, LAMP3, LAMP5, LANCL1, LAPTM4B, LASP1, LAT2, LCA5, LCLAT1, LCT, LDHB, LDLRAD4, LEAP2, LEF1, LEPROT, LGALS3, LGI2, LGR4, LIFR, LIMA1, LIMD1, LIMK2, LIMS2, LIPA, LIPG, LMNB2, LMO7, LMOD1, LMOD2, LMTK1, LONP1, LONRF1, LONRF2, LONRF3, LOXL1, LOXL3, LPAR1, LPAR6, LPCAT2, LPIN2, LPIN3, LPP, LRATD2, LRIG1, LRP8, LRPAP1, LRRC39, LRRC3B, LRRC42, LRRC43, LRRC49, LRRC4C, LRRC8B, LRRC8C, LRRK1, LRRN1, LRRN4, LSP1, LTBP1, LTBP2, LTC4S, LY75, LYN, LYPLAL1, LZTFL1, MAF, MAFF, MAFK, MAGI2, MALT1, MAMDC2, MAMDC4, MAML2, MAML3, MAN1A1, MAN1C1, MAN2A1, MANEA, MANEAL, MANSC1, MAOA, MAOB, MAP1A, MAP3K4, MAP4, MAP4K4, MAP4K5, MAPK11, MAPK12, MAPK4, MAPK8, MAPKAPK3, MARCKSL1, MARCO, MARVELD3, MAST3, MAT1A, MATN2, MCAM, MCC, MCCC1, MCOLN2, MCRIP2, MCUB, MDH1, MDK, ME1, ME2, ME3, MED15, MED21, MEF2A, MEI1, MELTF, MEOX1, METTL21C, METTL22, MEX3A, MEX3B, MFAP2, MFAP5, MFF, MFSD12, MFSD2A, MGAT3, MGAT4A, MGAT4B, MGLL, MGST1, MGST2, MICAL3, MICALL1, MICALL2, MICU2, MICU3, MID1, MIGA2, MKNK1, MKNK2, MLPH, MLXIP, MLXIPL, MMACHC, MMEL1, MMP13, MMP7, MMP9, MN1, MOB3B, MOB3C, MOCOS, MOCS1, MOGAT1, MOSPD2, MOXD1, MPC1, MPC2, MPP4, MPP7, MPZL3, MRC2, MREG, MRPL27, MRPL48, MRPS18C, MRTFB, MSI1, MSMO1, MSN, MSRB3, MSX2, MTCL1, MTERF3, MTHFD1, MTHFD1L, MTHFS, MTMR12, MTMR2, MTO1, MTTP, MTUS1, MXRA7, MYADML2, MYLK, MYO16, MYO1B, MYO1H, MYO7B, MYO9A, MYO9B, MYOCD, MYOF, MYOM1, MYOM3, MYOZ2, MYPN, MYRIP, NAALADL2, NABP1, NADK, NADSYN1, NAF1, NARS2, NAXD, NBL1, NBR1, NCKAP5, NCOA4, NCOA7, NDE1, NDFIP2, NDRG1, NDST1, NDST2, NDUFAF6, NECAB1, NEDD9, NEXMIF, NFASC, NFIB, NFKBIA, NHERF2, NHLRC3, NHSL1, NIBAN2, NID1, NIN, NIPAL4, NIT2, NLGN3, NME5, NMRK1, NOTUM, NOX4, NOXA1, NOXO1, NPAS2, NPAS3, NPC2, NPHP3, NPM3, NPRL3, NQO1, NR1D2, NR3C1, NR3C2, NR5A2, NRAP, NRBP2, NREP, NRF1, NRG2, NRG4, NRP2, NRXN3, NSDHL, NT5C1A, NT5C1B, NT5DC1, NTF3, NTN4, NUDT1, NUDT4, NUDT5, NUMB, NUTF2, NXN, NXPH1, OAF, OARD1, OAT, OBI1, OBSL1, OCSTAMP, ODAD4, OLFM2, OLFM3, OLFML2A, OLFML2B, ONECUT1, OPHN1, ORMDL1, OSBPL1A, OSBPL3, OSCP1, OSGIN1, OSMR, OTOGL, OTUD1, OTUD3, OTULIN, OVOL2, OXSR1, P2RY14, P2RY2, P2RY4, P3H1, P3H2, P3H3, P3H4, P4HA2, PACS2, PADI1, PAG1, PAH, PAK6, PALLD, PALM2AKAP2, PAN3, PANK1, PAPLN, PAPPA, PAPSS1, PARP3, PARVA, PATJ, PBLD, PBX3, PCBD1, PCBD2, PCBP3, PCBP4, PCCB, PCDH1, PCDH18, PCDH19, PCK1, PCLO, PCOLCE2, PCYOX1L, PDCD4, PDE10A, PDE7B, PDE8A, PDGFA, PDGFB, PDGFRB, PDHA1, PDIA2, PDIK1L, PDK1, PDK3, PDK4, PDLIM4, PDLIM5, PDP2, PDXK, PELO, PEMT, PEPD, PER3, PEX1, PEX11A, PEX5, PEX6, PEX7, PFKFB2, PFKFB3, PFKFB4, PFKL, PGAP6, PGBD5, PGD, PGM1, PGM2, PGS1, PHF2, PHF21B, PHKA1, PHKA2, PHLDA2, PHLDB1, PHOSPHO1, PHYH, PHYHD1, PI4K2B, PIANP, PICALM, PIDD1, PIEZO1, PIGO, PIH1D2, PIK3AP1, PIK3C2A, PIK3C2G, PIK3CB, PIK3CG, PIK3R1, PIM1, PINK1, PIP5K1A, PIP5K1B, PITPNA, PITPNC1, PITPNM1, PITX2, PITX3, PJA2, PKD1, PKD1L2, PKDCC, PKDREJ, PKNOX2, PKP1, PLA1A, PLA2G15, PLA2G4A, PLA2G4B, PLCB2, PLCB4, PLCE1, PLCG1, PLCG2, PLCH1, PLCXD1, PLD1, PLEKHA5, PLEKHB2, PLEKHF2, PLEKHG1, PLEKHN1, PLEKHO2, PLIN1, PLIN2, PLIN3, PLK2, PLPP1, PLS1, PLS3, PLXDC1, PLXDC2, PLXNA1, PLXNA2, PLXNB2, PM20D1, PMEPA1, PMM1, POC5, PODXL, PODXL2, POLG, POLK, PON2, POR, PPAT, PPEF1, PPFIBP1, PPIC, PPIL6, PPIP5K1, PPL, PPM1B, PPM1H, PPM1J, PPM1K, PPP1R12A, PPP1R3B, PPP1R3C, PPP1R3D, PPP1R9B, PPP2R2B, PPP2R2C, PPP4R4, PPRC1, PPTC7, PRDM1, PRDX3, PRELID2, PREX1, PRICKLE1, PRICKLE2, PRKAA1, PRKAR1B, PRKCA, PRKCD, PRKCQ, PRKD3, PRKN, PRMT7, PRNP, PROC, PROSER2, PROX1, PROZ, PRPS2, PRPSAP2, PRR5L, PRSS23, PRSS35, PSAT1, PSPH, PTAFR, PTGER3, PTGES, PTGES2, PTGFR, PTGR1, PTGR2, PTGS1, PTGS2, PTHLH, PTK7, PTMS, PTPN5, PTPRK, PTPRN2, PTPRQ, PTX3, PXDN, PXK, PXN, PXYLP1, PYGL, PYROXD2, QDPR, QPCT, QTMAN, RAB20, RAB23, RAB27B, RAB30, RAB31, RAB32, RAB40B, RAB40C, RAB4A, RAB5C, RAB8A, RAB9A, RAC3, RAD18, RAD51C, RAD9B, RAI14, RALGAPA2, RALGDS, RAMP2, RANBP3L, RAP1B, RAP1GDS1, RAPGEF4, RAPH1, RARS2, RASAL2, RASD1, RASEF, RASGEF1A, RASGRP1, RASSF3, RASSF9, RB1, RBM38, RBM47, RBM7, RBMS1, RBP3, RBP4, RBP5, RBP7, RBPJL, RBPMS, RCBTB2, RCN1, RDH12, RECK, REEP1, REEP5, RELN, REP15, RERG, RFLNB, RFX2, RGCC, RGMA, RGMB, RGS14, RGS2, RGS8, RHBG, RHOB, RHOBTB2, RHOJ, RIDA, RIGI, RILP, RIMBP2, RIMKLB, RIMS1, RIMS3, RIN3, RIPK2, RIPOR1, RMDN1, RMND1, RNASET2, RND2, RNF123, RNF128, RNF138, RNF141, RNF19B, RNF217, RNF43, RNFT1, ROBO1, ROR1, RPH3AL, RPIA, RPL22L1, RPS27L, RPS6KA3, RPS6KA5, RPS6KL1, RRAS2, RSAD2, RSPO3, RTCA, RTKN2, RUNX1, RUNX3, RWDD1, RWDD2B, S1PR3, SACK1B, SACK1G, SACK1H, SACS, SAMD9, SASH1, SAT1, SATB1, SAXO1, SBNO2, SC5D, SCAP, SCCPDH, SCD, SCEL, SCG2, SCIN, SCML2, SCN2A, SCN4B, SCN5A, SCN8A, SCP2, SCPEP1, SCUBE2, SCUBE3, SDC1, SDC2, SDC4, SDHAF3, SDHD, SEC31B, SELENON, SELENOP, SEMA3C, SENP8, SEPSECS, SERINC2, SERPINA1, SERPINA10, SERPINB1, SERPINB5, SERPINC1, SERPIND1, SERPINE2, SERPINI1, SERTAD4, SERTM1, SESN1, SESN3, SETD5, SFMBT1, SFXN1, SGCZ, SGK1, SGK2, SGK3, SGMS1, SGTB, SH3BGRL3, SH3D19, SH3GL2, SH3KBP1, SH3PXD2A, SH3PXD2B, SH3TC1, SH3YL1, SHISA3, SHMT2, SHPK, SHROOM2, SHROOM3, SIAH2, SIK2, SINHCAF, SIRT5, SKI, SLC10A4, SLC12A2, SLC12A4, SLC12A8, SLC13A3, SLC16A10, SLC16A12, SLC16A5, SLC17A9, SLC18A2, SLC1A2, SLC1A7, SLC20A2, SLC22A2, SLC22A23, SLC25A1, SLC25A10, SLC25A12, SLC25A13, SLC25A20, SLC25A22, SLC25A24, SLC25A27, SLC25A29, SLC25A32, SLC25A42, SLC25A47, SLC25A48, SLC26A3, SLC26A9, SLC29A1, SLC2A10, SLC2A12, SLC2A13, SLC2A2, SLC2A3, SLC30A10, SLC31A1, SLC33A1, SLC34A1, SLC34A2, SLC35A1, SLC35A3, SLC35A5, SLC35E2B, SLC35F4, SLC35G1, SLC37A4, SLC38A9, SLC39A13, SLC39A14, SLC40A1, SLC43A2, SLC44A2, SLC4A3, SLC4A4, SLC4A7, SLC51A, SLC5A10, SLC5A3, SLC66A1, SLC66A3, SLC67A1, SLC6A12, SLC6A15, SLC6A6, SLC71A1, SLC75A1, SLC7A2, SLC7A6, SLC9A8, SLC9B2, SLC9D1, SLCO1A2, SLCO3A1, SLCO4A1, SLIT3, SLITRK6, SLK, SLMAP, SMAD7, SMAP2, SMARCD3, SMC1B, SMCO4, SMIM14, SMIM20, SMOC1, SMOX, SMPDL3A, SMURF2, SNAI2, SNAP91, SNAPC5, SNCG, SNTB1, SNX11, SNX18, SNX19, SNX30, SNX4, SNX7, SNX8, SOCS1, SOCS2, SOCS3, SORCS3, SORD, SORL1, SOX4, SOX6, SPAG1, SPAG6, SPARC, SPATA7, SPECC1, SPIDR, SPINT1, SPIRE1, SPNS2, SPO11, SPP2, SPPL3, SPR, SPRY1, SPRY4, SPSB1, SPTBN5, SRA1, SRF, SRGAP1, SRPX2, SRSF5, SSRP1, SSTR1, SSUH2, ST13, ST14, ST3GAL1, ST3GAL2, ST3GAL3, ST3GAL6, ST6GALNAC2, ST7, STAB2, STAMBPL1, STAP1, STARD13, STARD8, STARD9, STAT1, STC2, STEAP1, STEAP2, STEAP3, STK17A, STK38L, STMN4, STOX1, STOX2, STRA6, STRN, STX17, STXBP4, STXBP5L, STYX, SUCLA2, SUCO, SULF1, SUSD4, SVIL, SWAP70, SWT1, SYCP3, SYDE2, SYN3, SYNE1, SYNPO, SYNPO2L, SYT1, SYT11, SYTL1, SYTL2, SYTL3, SYTL5, TACC3, TAGLN2, TANC1, TAT, TAX1BP3, TBC1D1, TBC1D2, TBC1D24, TBXA2R, TCAIM, TCF4, TCF7L2, TCP11L2, TCTN2, TDO2, TECR, TENM3, TES, TESK2, TEX2, TFAP2C, TFCP2L1, TFPI, TFPI2, TFRC, TG, TGFA, TGFB3, TGFBI, TGM2, THAP1, THBS1, THBS3, THNSL2, TIAM1, TIAM2, TIE1, TIMP3, TINAG, TIPARP, TIPE1, TIPE3, TLCD3A, TLL1, TLL2, TLR7, TM6SF1, TMCC3, TMCO4, TMED3, TMEM106C, TMEM117, TMEM132C, TMEM135, TMEM139, TMEM14C, TMEM154, TMEM184A, TMEM220, TMEM229B, TMEM248, TMEM25, TMEM38B, TMEM51, TMEM52, TMEM62, TMEM63C, TMEM79, TMEM82, TMEM86A, TMEM9, TMOD1, TMPRSS4, TMPRSS6, TMTC4, TNC, TNFAIP3, TNFAIP6, TNFAIP8, TNFRSF11B, TNFRSF19, TNFRSF6B, TNFRSF8, TNFSF15, TNFSF8, TNIK, TNIP1, TNK2, TNNC1, TNS4, TOB1, TP53INP1, TPD52L1, TPH2, TPM3, TPM4, TPMT, TRABD2B, TRAK1, TRANK1, TRERF1, TRIM14, TRIM2, TRIM24, TRIM25, TRIM35, TRIM36, TRIM47, TRIM63, TRIM67, TRIM7, TRPM2, TRPM6, TRPS1, TRPV4, TSHZ2, TSPAN1, TSPAN12, TSPAN14, TSPAN18, TSPAN2, TSPAN4, TSPAN5, TSPAN6, TSPAN7, TST, TTC17, TTC38, TTC8, TTPA, TUBD1, TUFT1, TUSC2, TXNDC12, TXNRD1, TYRO3, UBASH3B, UBE2D1, UBE2E1, UBE2E2, UBE2QL1, UBTD2, UBXN10, UBXN4, UCHL1, UCK2, UCKL1, UGDH, UGP2, UGT8, UIMC1, ULK1, UMODL1, UNC119, UNC13D, UNC5B, UNC5C, UPB1, UPP2, UROC1, USE1, USH1C, USP28, UST, VAT1, VAT1L, VAV2, VAV3, VCAN, VCL, VDAC1, VDR, VEGFA, VEGFC, VEPH1, VEZT, VIM, VIPR2, VMP1, VTN, VWA1, VWA3A, VWA3B, VWA5B1, WASF2, WDHD1, WDR1, WDR18, WDR59, WDR91, WEE1, WEE2, WFIKKN1, WHAMM, WIF1, WLS, WNT16, WNT5B, WNT7A, WNT8B, WWC3, WWP1, WWP2, XBP1, XIAP, XKR9, XPOT, XRCC5, XYLB, YAF2, YAP1, YDJC, YIPF1, YPEL1, YWHAG, YWHAQ, ZBTB16, ZBTB20, ZBTB24, ZBTB25, ZC3H12C, ZDHHC1, ZDHHC4, ZFHX3, ZFHX4, ZFYVE28, ZHX1, ZNF185, ZNF276, ZNF346, ZNF362, ZNF385B, ZNF395, ZNF469, ZNF516, ZNF704, ZNF804B, ZNF827, ZNHIT6, ZP2, ZSWIM7

Column: pone.0149702.s003.xlsx-overlapped-Sheet_S4_Overlapped_differnetially_expressed_genes_among_comparisons
Genes (290): A2ML1, ABCB1, ABCB4, ACSF2, ACSL6, ACSM4, ACTA2, ACTG2, ADAMTS6, ADGRG1, ADM, ADRA1B, AFAP1L2, AFF2, AGPAT2, AGR2, ALB, ALCAM, ALDH4A1, ANXA10, APBA2, ARAP2, ARHGAP10, ARHGAP20, ARPP21, ASAP2, ASXL3, ATL1, ATP1B3, AXIN2, B3GNT5, BACE2, BAG2, BASP1, BCAS1, BEAN1, BEND4, BICC1, CACNA1C, CACNA1H, CADM2, CADPS2, CAVIN2, CBFA2T2, CBX2, CCDC68, CCDC80, CD44, CD99, CEP170B, CFI, CHGA, CHN2, CHPT1, CHST11, CKAP4, CLDN2, CLGN, CMBL, CMPK2, CNTNAP5, COL18A1, COL1A1, COL4A1, COL4A2, COL5A1, COL5A2, CREB3L1, CSRP1, CYYR1, DACT1, DCHS1, DHX58, DLGAP5, DNAJA3, DOCK10, DOK4, DYNLT1, DZIP1, EFCAB5, EFNB2, EFR3B, ELOVL2, ELOVL5, EMILIN2, ENTPD1, ENTPD2, ENTREP3, EOGT, EPDR1, EPHB2, EPHX1, EREG, FABP3, FADS1, FAM89A, FAT2, FAXC, FBN1, FDPS, FECH, FGD5, FGF2, FGFBP1, FGL1, FILIP1, FKBP10, FKBP9, FLRT2, FNDC1, FRMD4A, FRMD5, FRZB, FTH1, GAB2, GABRA1, GALNT7, GC, GCH1, GGACT, GM2A, GPR158, GPR161, GPX7, GRIP1, GUCY1A1, HDAC7, HECW2, HELB, HHIP, HID1, HIVEP3, HKDC1, HMGA2, HMGN3, HNRNPLL, HRG, HSF2BP, HYCC1, IFT172, IQSEC3, IRS2, ITGA8, JAG2, JAKMIP2, JAM3, KBTBD11, KCNAB1, KCNIP2, KCNQ1, KIF5C, KLHL29, LAMA5, LAMB2, LMOD1, LONP1, LOXL1, LOXL3, LRATD2, LRRC49, LRRC8C, LRRK1, LSP1, MAGI2, MAML2, MAN1C1, MAP1A, MARCKSL1, MCAM, MCRIP2, MDK, ME2, MFAP2, MMEL1, MOCS1, MRC2, MREG, MSRB3, MTCL1, MTHFS, MXRA7, MYO1B, MYOM1, NCKAP5, NEXMIF, NID1, NIPAL4, NLGN3, NUDT5, OBSL1, OCSTAMP, OLFML2A, OTUD1, P3H2, P3H3, P4HA2, PACS2, PALLD, PALM2AKAP2, PCBP3, PDE10A, PDGFA, PDK1, PDLIM4, PEX1, PGBD5, PHLDB1, PITX3, PKDCC, PKP1, PLA2G4A, PLCE1, PLCG1, PLEKHB2, PODXL2, PPP1R9B, PPP2R2B, PPP2R2C, PRICKLE1, PRICKLE2, PRKAR1B, PTGER3, PTGR1, PTX3, PXDN, RAB27B, RAI14, RBP4, RBP7, RCN1, RECK, RELN, RIMKLB, RIPK2, RPL22L1, RSAD2, SACS, SAMD9, SCN4B, SCUBE3, SERTAD4, SH3PXD2A, SHROOM2, SLC10A4, SLC16A5, SLC26A9, SLC4A7, SLC6A6, SLC75A1, SLCO4A1, SNX8, SORD, SOX4, SPAG1, SPARC, SPECC1, SPRY1, ST3GAL6, STMN4, STXBP4, SULF1, SVIL, SYCP3, SYNE1, SYNPO, TAX1BP3, TGFBI, TGM2, THBS3, TM6SF1, TMEM63C, TMEM9, TNFSF15, TRIM14, TRIM47, TSPAN7, TTC38, TTC8, UBE2QL1, UCHL1, UCKL1, UNC5C, VCAN, VIM, VWA3A, WLS, WNT5B, XRCC5, ZNF469, ZNF804B

Column: pone.0149702.s003.xlsx-overlapped-Unnamed_2
Genes (347): A2M, A2ML1, ABCB1, ABCB4, ACADVL, ACSF2, ACSL6, ACSM4, ACSS3, ACTA2, ACTG2, ADAMTS6, ADGRG1, ADH1A, ADM, ADRA1B, AFAP1L2, AFF3, AGPAT2, AGR2, ALB, ALCAM, ALDH4A1, AMBP, ANTXR1, ANXA10, APBA2, ARAP2, ARHGAP10, ARHGAP20, ARPP21, ASAP2, ASXL3, ATL1, ATP1B3, AXIN2, B3GNT5, BACE2, BAG2, BCAS1, BEND4, BICC1, C3, C3orf18, CACNA1C, CACNA1H, CADM2, CADPS2, CALD1, CAMK2D, CAVIN2, CBFA2T2, CCDC68, CCDC80, CCDC88C, CD44, CD99, CEP170B, CES2, CFI, CHGA, CHN2, CHPT1, CHST11, CIBAR2, CKAP4, CLDN2, CLGN, CMBL, CMPK2, CNTNAP5, COL15A1, COL1A1, COL4A1, COL4A2, COL5A1, COL5A2, COL8A1, CREB3L1, CSRP1, CST3, CYBRD1, CYP2E1, CYP3A4, CYP8B1, CYYR1, DACT3, DCHS1, DLGAP5, DNAAF9, DNAJA3, DOCK10, DOK4, DRD5, DTNBP1, DYNLT1, DZIP1, EFCAB5, EFNB2, EFR3B, ELOVL2, ELOVL5, EMILIN2, ENTPD1, ENTPD2, ENTREP2, EOGT, EPHB2, EPHX1, EREG, FABP3, FADS1, FAM89A, FAT2, FAXC, FBN1, FDPS, FECH, FGD5, FGF2, FGFBP1, FGL1, FILIP1, FKBP9, FLRT2, FNDC1, FRMD4A, FRMD5, FRZB, FSAF1, FTH1, GAB2, GABRA1, GALNT17, GALNT7, GC, GCH1, GGACT, GLIS1, GM2A, GNAO1, GPD2, GPR158, GPR161, GPR83, GPX7, GRIP1, GSTA1, GUCY1A1, HDAC7, HDGFL3, HECW2, HELB, HES6, HHIP, HID1, HIVEP3, HKDC1, HMGA2, HNRNPLL, HPCAL1, HRG, HSD17B2, HSF2BP, HYCC1, ID3, IFIH1, IFT172, IQSEC1, IRS2, ITGA8, ITGB3, ITIH4, JAG1, JAKMIP2, JAM3, KANK1, KBTBD11, KCNAB1, KCNH7, KCNIP2, KCNQ1, KIAA1210, KIF5B, KLHL29, LAMA5, LAMB2, LCN15, LDAF1, LDB3, LGALS1, LINGO1, LMOD1, LONP1, LOXL1, LOXL3, LRATD2, LRMDA, LRRC15, LRRC49, LRRC8C, LRRK1, LSP1, MAGI2, MAML2, MAN1C1, MAP1A, MCAM, MCRIP2, MDK, ME2, MFAP2, MISP, MMEL1, MRC2, MREG, MRPS2, MSRB3, MTCL1, MXRA7, MYO1B, MYOM1, NCKAP5, NEK4, NEXMIF, NID1, NIPAL4, NLGN4X, NRG1, NTN4, NUDT5, OBSL1, OCSTAMP, OLFML2A, OTUD1, P3H1, P3H2, P4HA2, PACS1, PALLD, PALM2AKAP2, PCBP3, PCDHGC3, PDE10A, PDGFA, PDK3, PDLIM4, PDLIM7, PDZD2, PEX1, PGBD5, PHLDB2, PITX2, PKDCC, PKP1, PLA2G4A, PLBD1, PLCE1, PLCG1, PLEKHB2, PLOD2, PODXL2, PPDPFL, PPP1R9A, PPP2R2B, PPP2R2C, PRICKLE1, PRICKLE2, PRKAR1B, PROK2, PTGER3, PTGR1, PTX3, PXDN, RAB27B, RAI14, RBP4, RBP7, RCN1, RECK, RELN, RGS9, RIMKLB, RIPK2, RPL22L1, RSAD2, SACS, SAMD11, SAMD9, SCN4B, SCUBE3, SEMA3F, SERTAD4, SH3PXD2A, SHROOM2, SIK1, SLC10A4, SLC16A5, SLC26A9, SLC4A7, SLC6A6, SLC75A1, SLCO4A1, SNX8, SOX4, SPAG1, SPARC, SPECC1, SPEG, SPRY1, ST20-MTHFS, ST3GAL6, STMN4, STXBP4, SULF1, SVIL, SYCP3, SYNC, SYNE1, SYNPO, TAX1BP3, TGFBI, TGM2, THBS3, THY1, TMEM151B, TMEM63C, TMEM9, TNFSF15, TRIM14, TRIM47, TSPAN7, TTC38, TTC8, UBB, UBE2QL1, UCHL1, UCKL1, UNC5C, VCAN, VIM, VWA3B, WLS, WNT5B, XRCC5, ZNF469, ZNF804B
